Paper: PMC5061729
Gene lists read by software from the paper's tables and supplementary files (Rummagene). Names were converted to human gene symbols, whatever the organism studied; row order is not kept.

Column: Table1.xls-Table_S1-Direct_downstream_molecules_of_EGFR_shared_by_other_TKRs_and_the_corresponding_miRNAs_that_included_in_at_least_two_out_of_the_five_databases; fgene-07-00173.nxml--Shared_downstream_molecules
Caption: the analysis of miRNA and mRNA expression profiles obtained from the same patients (Table **S1**)  Click here for additional data file
Genes (8): PLCG1 JAK1 SRC JAK2 GRB2 PIK3R2 PIK3R1 SHC1

Column: fgene-07-00173.nxml--mRNA
Caption: 0.05: miR-34a was negatively significantly associated with PLCG1, miR-30a-5p was negatively significantly associated with PIK3R**2**  Significant miRNAs targeting the shared downstream molecules (p < 0.05)PLCG1PIK3R2GRB2JAK1JAK2
Genes (5): PIK3R2 JAK1 GRB2 PLCG1 JAK2
